Paper: PMC8416864
Source: Rummagene, which extracts columns of genes from supplementary tables. Genes are given as human symbols even where the study used another organism, and not in the table's order.

Column: 421_2021_Article_4733.nxml--Gene_symbol
Caption: we focussed on the top putative targets identified by TargetScan7.0 (88), miRDB (386), microRNA (**2**)  miR-1303 putative targets predicted by crossing of four different algorithms: (TargetScan, miRDB, microRNA and MicroT4)PDIA3MLF1KBTBD6KLHL7YWHAZTNFAIP8L3TMEM40STATHP2RY14EIF1BTGBAG-2VAMP3SLC35E3AGBL2PAPOLB
Genes (16): AGBL2 BAG2 EIF1B KBTBD6 KLHL7 MLF1 P2RY14 PAPOLB PDIA3 SLC35E3 STATH TG TIPE3 TMEM40 VAMP3 YWHAZ
